Gene lists read by software from the paper's tables and supplementary files (Rummagene). Names were converted to human gene symbols, whatever the organism studied; row order is not kept.

Genes (5): C2, C4A, C6, C7, C9
Column: 12870_2025_6715_MOESM15_ESM.xlsx-Sheet1-Unnamed_14

Paper: PMC12117948
